Paper: PMC3860432
Source: Rummagene, which extracts columns of genes from supplementary tables. Genes are given as human symbols even where the study used another organism, and not in the table's order.

Column: arh-30-1-5-13.nxml--Official_Gene_Name; arh-30-1-5-13.nxml--Old_Name
Caption: There are multiple ADH and ALDH enzymes that are encoded by different genes (**Tables 1**)  Alcohol Dehydrogenase (ADH) Genes and ProteinsADH1AADH1BADH1CADH2ADH3ADH5ADH4
Genes (7): ADH1C ADH4 ADH5 ADH1A ADH6 ADH7 ADH1B

Column: arh-30-1-5-13.nxml--Nonstandard_Name
Caption: There are multiple ADH and ALDH enzymes that are encoded by different genes (**Tables 1**)  Alcohol Dehydrogenase (ADH) Genes and ProteinsADH1AADH1BADH1CADH2ADH3ADH5ADH4
Genes (5): ADH1A ADH5 ADH1B ADH4 ADH1C
